Paper: PMC8261504 (part 30 of 183)
Source: Rummagene, which extracts columns of genes from supplementary tables. Genes are given as human symbols even where the study used another organism, and not in the table's order.

Column: ADVS-8-2101458-s013.xlsx-S_Table_8_3_GSE21032-Unnamed_46
Caption: Supporting Table 8.3  Click here for additional data file
Genes (1836): A2M, A4GNT, AADAT, AASS, ABAT, ABCA13, ABCB10, ABCG5, ABCG8, ABHD1, ABHD11, ABHD14B, ABL1, ACAA2, ACACB, ACO2, ACOX1, ACOX2, ACSL3, ACSL4, ACTC1, ACTG1, ACTN4, ACVR2A, ADAMTS5, ADAMTS9, ADCY2, ADCY4, ADD2, ADGRL3, ADH5, ADIPOQ, ADM, ADORA2A, ADORA2B, ADRB1, ADRB2, ADSL, AFF1, AGPAT4, AHCY, AHSA1, AK4, AKR1B1, AKR1C2, AKR1C3, AKR1C4, AKT1, AKT1S1, AKT3, ALAD, ALCAM, ALDH1A1, ALDH1B1, ALDH2, ALDH3A2, ALDH3B2, ALDH8A1, ALDOA, ALDOB, ALK, AMBP, AMD1, AMH, ANGPT1, ANGPTL4, ANK2, ANKRD1, ANKRD28, ANKRD35, ANOS1, ANP32E, ANPEP, ANXA1, ANXA2, ANXA4, ANXA8L1, AOC3, AOPEP, AP2A1, AP3S1, APAF1, APBA2, APBB1IP, APC2, APCS, APEX1, APOC2, APOE, APOH, AQP3, AR, ARAF, ARC, ARF4, ARHGAP18, ARHGAP23, ARHGAP25, ARHGAP4, ARHGAP40, ARHGEF10, ARHGEF3, ARHGEF4, ARID1B, ARID4A, ARL10, ARL3, ARL4C, ARL5B, ARL6IP5, ARMCX2, ARNT2, ARPC5, ARR3, ARRB1, ARTN, ASB13, ASF1B, ASNS, ASPH, ASPSCR1, ASS1, ATF2, ATF3, ATF4, ATF7, ATG4A, ATG9A, ATN1, ATOH1, ATP10B, ATP1B1, ATP2A1, ATP5F1A, ATP5MC3, ATP5MG, ATP6V0E1, ATP6V0E2, ATP6V1C2, ATP6V1E1, ATP8A2, ATP8B1, ATR, ATRIP, ATXN1, AURKA, AUTS2, AVL9, AVPR2, AXL, B4GALNT1, B4GALT3, BAD, BAG5, BAIAP2L1, BARD1, BASP1, BATF3, BBOX1, BCHE, BCL2L1, BCL2L11, BCL6, BCS1L, BEX1, BGN, BID, BIK, BLMH, BLOC1S2, BLVRB, BMP1, BNIP3, BNIPL, BOC, BORA, BORCS6, BPIFA2, BPNT2, BRAP, BRCA2, BRF1, BTF3, BTG1, BTG2, BTK, BTRC, BUB1, BUB1B, BUD31, C1S, C1orf159, C2CD5, C3orf70, C4BPA, C5AR1, C5orf22, C6orf62, CA12, CA3, CA6, CA8, CABIN1, CACNA1S, CACNB1, CADPS2, CALB2, CALM1, CALM2, CALML4, CALML5, CALY, CAMK2A, CAMK2G, CAMSAP3, CANX, CAPG, CAPN1, CAPN2, CAPN8, CAPNS1, CAPZB, CARMIL1, CARS1, CASP1, CASP2, CASP7, CASP8, CASP8AP2, CASP9, CAV2, CBR1, CBX3, CBX5, CCDC14, CCDC150, CCDC163, CCDC50, CCDC87, CCL15, CCL19, CCL20, CCL23, CCL5, CCL7, CCND1, CCNE2, CCNG1, CCNG2, CCNH, CCNJL, CCNL2, CCNT1, CCP110, CCR2, CCR7, CCSER1, CCT6A, CD14, CD1C, CD226, CD244, CD302, CD36, CD3E, CD46, CD59, CD7, CD80, CD8A, CD9, CDC20, CDC23, CDC25B, CDC25C, CDC42, CDC50B, CDC7, CDCA5, CDCA8, CDH20, CDH5, CDK1, CDK12, CDK20, CDK4, CDKL2, CDKN1A, CDKN2A, CDKN2C, CDR2L, CDT1, CDV3, CDX4, CDYL, CEACAM1, CEACAM6, CEBPB, CELF1, CENPA, CENPC, CENPE, CENPF, CENPL, CEP152, CEP170B, CEP70, CFAP184, CFH, CFLAR, CHAC1, CHD2, CHEK1, CHI3L1, CHKA, CHMP1B, CHMP7, CHP2, CHST11, CHST4, CHST7, CHST8, CIDEC, CISH, CIT, CITED2, CKS1B, CLCF1, CLCN5, CLDN1, CLDN7, CLEC16A, CLEC18A, CLEC2B, CLEC4E, CLPX, CMSS1, CNDP2, CNGA4, CNKSR2, CNN3, CNOT6, CNP, CNTRL, COCH, COL14A1, COL15A1, COL1A1, COL22A1, COL27A1, COL28A1, COL3A1, COL4A1, COL4A3, COMP, COMT, COPZ2, COQ9, CORO1A, COX4I1, COX8A, CPB2, CPE, CPEB4, CPM, CPNE2, CPPED1, CPSF2, CPSF7, CR2, CREB5, CREBL2, CRHBP, CRISP3, CRKL, CRMP1, CRYL1, CS, CSE1L, CSF1, CSK, CSNK1D, CSNK1G1, CSNK2A1, CSNK2B, CSPG4, CSRP1, CSRP2, CTBP2, CTDSP2, CTLA4, CTNNB1, CTNND1, CTSB, CTSC, CTSD, CTSH, CTSK, CTSL, CTTN, CUL3, CUX2, CX3CL1, CXCL1, CXCL14, CXCL16, CXCL3, CXCL6, CXCR4, CXCR5, CYB5A, CYBB, CYCS, CYP19A1, CYP24A1, CYP26B1, CYP26C1, CYP3A7, CYP51A1, CYP7A1, CYP8B1, CZIB, DAAM1, DAB2IP, DAO, DAPK1, DAXX, DBNDD2, DBP, DBT, DCAF4, DCAF5, DCP2, DCSTAMP, DCT, DCTN4, DCTPP1, DDA1, DDR1, DDX18, DDX21, DDX23, DDX28, DDX3X, DDX51, DEDD, DEFA6, DEFB103B, DEK, DENND10, DENND2B, DEPDC1B, DESI2, DGAT1, DGCR6, DHH, DHODH, DHRS7, DHX57, DIAPH2, DIDO1, DIP2A, DIRAS2, DLD, DLG3, DLGAP1, DLGAP4, DLGAP5, DLK1, DLL1, DMD, DMRTC2, DNAH8, DNAJA3, DNAJB11, DNAJB6, DNAJB9, DNAJC12, DNAJC3, DNAJC6, DNALI1, DNASE2B, DNM1, DNMT3A, DOC2B, DOCK1, DOCK5, DOCK7, DOCK9, DOLK, DOP1A, DPYSL3, DRD2, DSCC1, DSTN, DTL, DUOX2, DUSP19, DUSP2, DUSP3, DUT, DYNC1H1, DYNC1LI2, DYNLL1, DYRK1A, E2F1, E2F4, EARS2, EBF1, EBNA1BP2, EBP, EDF1, EDN1, EDNRA, EDRF1, EEF2, EFNA1, EGF, EGFR, EGLN1, EIF2AK4, EIF2S3, EIF3E, EIF4G3, ELAVL2, ELK4, ELN, ELOA, ELOVL1, ELOVL2, ELOVL6, ELOVL7, EMB, EMP1, ENC1, ENDOG, ENHO, ENKD1, ENOX2, ENPP5, ENTPD5, ENTREP1, EPCIP, EPHA7, EPOR, EPRS1, EPS8, ERBB3, ERBIN, ERCC2, ERCC5, ERGIC3, ESPN, ESR1, ESRP1, ETFA, ETS1, EVC, EVC2, EXO1, EXOSC3, EXOSC9, EZH1, EZH2, EZR, F2, F2RL1, F2RL2, F5, F8A1, FABP4, FAM107A, FAM117B, FAM13A, FAM149A, FAM234B, FAM25C, FAM89B, FANCD2, FANCF, FAR2, FARP2, FAS, FASLG, FAXDC2, FBL, FBLN5, FBN1, FBXL14, FBXL18, FBXW11, FBXW12, FCGR1A, FCGR2A, FDFT1, FEN1, FER, FERMT3, FEZ2, FFAR1, FGA, FGD5, FGD6, FGF18, FGF2, FGF5, FGFR3, FGFRL1, FGL2, FHL1, FHL2, FHOD3, FIS1, FKBP4, FKBP8, FLI1, FLNC, FLRT3, FN1, FOS, FOSB, FOSL1, FOSL2, FOXM1, FOXN2, FOXN3, FOXO1, FOXO3, FPR1, FRRS1, FRS3, FTH1, FUCA2, FUT2, FUT4, FYCO1, FYN, FZD7, G0S2, G6PC1, G6PD, GAA, GABBR2, GABRA1, GABRR1, GAD2, GADD45A, GADD45B, GADD45G, GAL, GAL3ST1, GALK1, GALNT15, GALNT16, GALNT2, GALNT7, GALNT9, GAPDH, GAPDHS, GARNL3, GAS1, GAS2, GAST, GATA5, GBA2, GBP2, GBP3, GC, GCDH, GCLC, GCNT1, GDPD1, GDPD5, GEM, GFPT1, GGA2, GGH, GHRH, GIT1, GLA, GLIPR1, GLO1, GLUL, GM2A, GMCL1, GMFB, GNA15, GNAI1, GNAS, GNB3, GNG13, GNG2, GNG3, GNGT2, GNL3L, GNRH1, GOLGA7, GOLGB1, GOT2, GPC1, GPC3, GPC4, GPD1L, GPHN, GPN1, GPR107, GPR75, GPX7, GRAMD1B, GRB14, GRB2, GRB7, GREM2, GRHL1, GRHL2, GRIFIN, GRIN1, GSK3A, GSK3B, GSS, GSTA3, GSTM5, GSX2, GTF2B, GTF2E1, GTF2E2, GTF2I, GTF3A, GTF3C1, GTPBP4, GUCY1A1, GYG1, GZMB, H1-0, H1-10, H1-2, H2AC19, H2AC20, H2AC25, H2AZ2, H2BC11, H2BC21, H4C11, H4C6, HABP2, HACD4, HAL, HAS2, HAUS2, HAUS3, HCAR2, HDAC1, HDAC3, HDAC5, HDAC9, HEATR4, HELT, HERPUD1, HES3, HEXA, HGF, HIGD1A, HILPDA, HIPK2, HIVEP1, HJURP, HLA-A, HLA-C, HLA-DMB, HLA-DPA1, HLA-DQA1, HLA-DQB2, HLA-DRA, HLA-DRB1, HLA-DRB4, HLA-F, HMGA1, HMGB2, HMGCR, HMGCS1, HMGN5, HMOX1, HNRNPA2B1, HNRNPAB, HNRNPC, HNRNPDL, HNRNPK, HNRNPUL1, HOMER3, HOXA10, HOXA4, HPCA, HRAS, HRK, HS2ST1, HS3ST3B1, HS6ST3, HSD17B12, HSP90B1, HSPA1A, HSPB2, HSPBP1, HSPD1, HSPE1, HTRA1, HTRA3, HUS1, ICAM4, ID3, IER2, IFFO1, IFI16, IFI30, IFIT1, IFIT3, IFNA2, IFNA7, IFNAR2, IFNE, IFNLR1, IFRD1, IGF2BP1, IGFBP3, IGFBP4, IKBKB, IKBKG, IL1R2, IL2RG, IL3RA, IL6R, IL6ST, ILF3, ILK, INCENP, INHBB, INMT, INO80C, INPP1, INPP5K, INPPL1, INTS2, INTS3, IPO5, IQGAP2, IRF3, IRS2, ISCU, ISLR, ITGA2B, ITGA9, ITGAL, ITGB1, ITGB2, ITGB3, ITGB3BP, ITGB5, ITGB8, ITPK1, ITPKA, ITPR1, ITSN1, JAG1, JAG2, JAK2, JAM2, JAM3, JARID2, JCHAIN, JMJD1C, JUP, KALRN, KANK2, KAT5, KCNA7, KCNAB2, KCNC2, KCNJ9, KCNK1, KCNMA1, KCNQ3, KDELR1, KDM2A, KDM4B, KDM6A, KDSR, KIAA1614, KIF20A, KIF20B, KIF23, KIF4B, KIFC1, KIR3DL1, KIR3DL2, KL, KLF4, KLF5, KLHL24, KLRK1, KPNA2, KRAS, KRT17, KRT27, KRT31, KRT7, KRT8, KRTAP5-9, KRTCAP2, LAGE3, LALBA, LAMA3, LAMB1, LAMTOR5, LAPTM5, LARP4B, LCK, LCN2, LCP1, LDHAL6A, LDHB, LDLR, LETM2, LGALS3, LHX8, LIG1, LIG4, LILRA1, LILRA3, LIN52, LIPT2, LLPH, LMBR1, LMNB1, LMO2, LMO4, LOC728392, LOXL1, LPIN2, LPP, LRPAP1, LRPPRC, LSM2, LSM4, LSP1, LTA4H, LYL1, LYN, LYRM4, LYSET, LYZ, MACROD1, MACROH2A2, MAD2L1, MAGI2, MAL, MAML1, MAML2, MAN2B1, MAP1B, MAP2K2, MAP2K5, MAP2K6, MAP3K5, MAP3K7, MAP3K8, MAP4K4, MAPK1, MAPK12, MAPK14, MAPK3, MAPK7, MAPK8, MAPK8IP1, MAPK9, MAPKAPK3, MAPT, MARCKS, MARCKSL1, MBD2, MBOAT7, MBP, MBTPS2, MCAM, MCM10, MCM3, MCM5, MCUB, MDN1, MEF2C, MELK, METTL21A, MFF, MFHAS1, MFN1, MGLL, MGP, MGST1, MICOS10, MID1IP1, MIGA2, MINDY1, MINDY2, MINDY4, MINK1, MITF, MKI67, MKKS, MLF1, MLLT11, MME, MMP12, MMP3, MMP9, MMUT, MOXD1, MPC2, MPO, MPZL2, MR1, MRPL14, MRPL20, MRPL9, MRPS27, MSH5, MSI2, MSMB, MSMO1, MSR1, MST1, MSX1, MT-ATP8, MT1G, MT1X, MT2A, MTA2, MTF2, MTMR1, MTMR11, MTMR2, MTOR, MUC1, MVB12B, MX1, MYC, MYCBP, MYCBP2, MYCN, MYL12A, MYL4, MYLK, MYO5B, MYO5C, MYO6, MYT1L, MZF1, N4BP2L2, NAA50, NACA, NACC1, NAE1, NAP1L3, NAPB, NASP, NBAS, NBN, NCAM1, NCEH1, NCK1, NCK2, NCKAP1, NCMAP, NCOA1, NCOA2, NCOA4, NCOR1, NCOR2, NDC1, NDC80, NDRG1, NDST4, NDUFA10, NDUFA6, NDUFB7, NEB, NEBL, NECTIN4, NELFB, NELL2, NETO2, NEU1, NEU2, NEU3, NF2, NFAT5, NFATC2, NFE2L2, NFIX, NFKB2, NFKBIA, NFKBIB, NFKBIL1, NID1, NIFK, NKTR, NKX2-1, NKX3-2, NLGN4X, NLK, NLRC5, NLRP1, NMBR, NME1, NME1-NME2, NME3, NOAZFP, NOP2, NOTCH2, NOTCH3, NOXA1, NPLOC4, NPM1, NPY1R, NR1I3, NR4A1, NR4A2, NRAS, NRG2, NRG3, NRIP1, NRK, NRP1, NRXN2, NT5E, NUDCD3, NUDT9, NUP153, NUP188, NUP43, NUP62, NUP85, OAT, OLFML3, OLIG3, OR2C1, OR2T4, OR4M2, OSBPL3, OTUD4, OXCT1, OXER1, OXT, P2RX5, P3H4, P4HA1, P4HA2, PABPC1, PAFAH1B1, PAFAH1B2, PAK2, PALM3, PANK3, PAOX, PAPPA, PARD3, PARL, PARP14, PAX8, PBX1, PCBD1, PCBP2, PCDH7, PCDHB7, PCF11, PCGF2, PCK1, PCLAF, PCNA, PCP4L1, PCSK2, PCSK6, PCSK7, PDAP1, PDCD2, PDE1A, PDE3B, PDE4B, PDE4D, PDE6B, PDGFB, PDIA5, PDPK1, PEG3, PEX12, PEX5, PFDN4, PFKFB4, PFKM, PFN2, PGAM1, PGM1, PGM3, PHB1, PHF1, PHKB, PHLPP1, PHYH, PI16, PI3, PIAS4, PIK3C3, PIK3CA, PIK3CD, PIK3R1, PIK3R3, PIK3R4, PIM2, PIMREG, PIP4K2A, PKD2, PKDCC, PKLR, PKM, PLA2G1B, PLA2G2F, PLAAT2, PLAGL1, PLAU, PLAUR, PLCB1, PLCB4, PLCG2, PLCH2, PLD3, PLD4, PLET1, PLIN2, PLIN3, PLP2, PLPPR3, PLPPR5, PLSCR1, PMF1, PMM1, PNLIPRP1, PNMA3, PNMA5, PNOC, PNPLA8, PNRC1, PODXL, POGLUT3, POGZ, POLD1, POLD3, POLE2, POLH, POLR2A, POLR2B, POLR2G, POLR2L, POLR3D, POLR3K, POU6F1, PPARA, PPAT, PPBP, PPFIA1, PPIC, PPIF, PPM1D, PPOX, PPP1CA, PPP1R15A, PPP1R1B, PPP2CA, PPP2CB, PPP2R1A, PPP2R2A, PPP2R5C, PPP4C, PPP5C, PRC1, PRDM1, PRDX2, PRDX4, PRIM2, PRKAB1, PRKAB2, PRKACB, PRKACG, PRKAG1, PRKAR2A, PRKAR2B, PRKCA, PRKCB, PRKCH, PRKCZ, PRMT2, PRMT2IP, PRMT7, PRND, PRR12, PRRC2A, PRSS53, PSEN1, PSEN2, PSMA1, PSMA3, PSMA5, PSMA6, PSMB2, PSMB5, PSMB9, PSMC1, PSMC2, PSMC3, PSMC6, PSMD1, PSMD10, PSMD11, PSMD12, PSMD13, PSMD3, PSMD4, PSMD5, PSMD7, PSMD8, PSMD9, PSME3IP1, PSME4, PSPN, PTBP2, PTCD1, PTGS2, PTH, PTH1R, PTH2, PTK2, PTK2B, PTPN11, PTPRG, PTPRN, PTPRS, PTTG1, PTX3, PYCR1, QSOX1, RAB10, RAB13, RAB15, RAB18, RAB24, RAB31, RAB35, RAB3A, RAB40B, RAB9A, RABEP2, RABGAP1, RAC1, RACGAP1, RAD21, RAD23B, RAD51, RAD51B, RAD51D, RALGAPA2, RALGDS, RANGAP1, RAP1B, RAPGEF1, RAPGEF2, RASA1, RASA3, RASGRP2, RASSF5, RBBP6, RBL1, RBM25, RBM43, RBM5, RBMY1A1, RBPJ, RBPMS, RBX1, REEP1, RELA, RELN, RERE, RFC2, RFC3, RFC4, RFC5, RFXANK, RGCC, RGN, RGS1, RGS14, RGS19, RGS4, RHBG, RHEB, RHPN2, RIMKLB, RIMS2, RIPK1, RIPK2, RIPOR2, RLN2, RNASE2, RNASE6, RND3, RNF11, RNF113A, RNF125, RNF13, RNF216, RNF4, ROPN1B, ROR2, RPA3, RPA4, RPL10A, RPL11, RPL12, RPL17, RPL19, RPL21, RPL28, RPL36, RPL41, RPL6, RPL7A, RPL9, RPP25, RPP38, RPS15A, RPS17, RPS23, RPS4X, RPS6KA2, RPS6KA3, RPSA, RPUSD1, RPUSD2, RRAD, RRAS, RRM2, RRP9, RSAD2, RTL6, RUNX1T1, RWDD3, RYBP, S100A11, S100A12, S100A6, SACM1L, SAE1, SAR1B, SAXO6, SCAMP1, SCAMP3, SCFD1, SCHIP1, SCLY, SCMH1, SCN3A, SCRG1, SCRN1, SDC4, SDF2, SEC22B, SEC23B, SEC31A, SEC61G, SEL1L3, SEMA3C, SEMA3E, SENP6, SEPHS1, SERBP1, SERF2, SERP1, SERPINB2, SERPINC1, SERPINE1, SERPINE2, SERPINF1, SERPING1, SERTAD1, SERTAD2, SETDB1, SF3B1, SFN, SFRP2, SFXN1, SGCA, SGK1, SH2B2, SH3BGRL2, SH3BP5, SH3YL1, SHMT1, SIAH2, SIGLEC15, SIPA1, SIRPA, SIRT1, SIX1, SKAP2, SKP2, SLC16A2, SLC16A5, SLC16A6, SLC18A1, SLC19A1, SLC1A2, SLC1A5, SLC20A2, SLC25A31, SLC25A4, SLC25A43, SLC27A2, SLC2A12, SLC2A13, SLC2A4, SLC2A9, SLC30A1, SLC31A2, SLC35B1, SLC35E3, SLC38A1, SLC40A1, SLC48A1, SLC4A2, SLC4A7, SLC4A8, SLC5A6, SLC5A8, SLC6A12, SLC6A15, SLC6A20, SLC6A8, SLC7A1, SLC7A5, SLC7A7, SLCO4A1, SLIT1, SLITRK1, SMAD3, SMAD7, SMARCA1, SMARCA2, SMARCA4, SMARCAD1, SMC1A, SMIM14, SMIM26, SMS, SMURF1, SNAI1, SNAPIN, SNRNP200, SNRNP27, SNRPA1, SNRPD1, SNRPD3, SOD3, SON, SORL1, SORT1, SOS1, SOSTDC1, SOX12, SOX9, SP110, SP3, SPAG5, SPANXC, SPARC, SPEF2, SPIN1, SPN, SPOP, SPP1, SPRY2, SPTBN1, SPTLC2, SQLE, SQSTM1, SREBF1, SRGN, SRM, SRP72, SRPRA, SRSF10, SRSF5, SST, SSX1, ST3GAL3, ST6GAL1, STAP2, STARD10, STARD7, STAT6, STC1, STEAP3, STK11, STK24, STMN1, STON1, STX17, STX4, STXBP2, SUB1, SUCLA2, SULT1A4, SULT1B1, SULT2A1, SUPT4H1, SUSD6, SYCP3, SYNGR3, SYNPO2, SYT17, TAAR1, TAAR2, TAF12, TAF9B, TASP1, TBC1D16, TBC1D9, TBCE, TBL1X, TCEAL9, TCF3, TCF4, TCFL5, TDG, TDO2, TDRD6, TEAD4, TEDC2, TEF, TENT4B, TERB1, TES, TESK1, TET1, TET2, TF, TFAM, TFAP4, TFF3, TFPI, TFRC, TGDS, TGFB1, TGFB1I1, TGFB2, TGIF1, THAP12, THBS1, THOP1, THRB, TIA1, TIAL1, TIMELESS, TIMP1, TK1, TKTL1, TLE3, TLR2, TLR7, TLX1, TM7SF3, TMC8, TMCC1, TMED8, TMEM100, TMEM109, TMEM131L, TMEM138, TMEM141, TMEM179B, TMEM35B, TMEM38A, TMF1, TMOD2, TMSB10, TMSB4X, TMT1A, TMUB1, TNFAIP2, TNFAIP3, TNFRSF11A, TNFRSF12A, TNFRSF13B, TNIP1, TNNC1, TNS1, TNXB, TOMM20, TOMM40, TOMM70, TOP2A, TOR1AIP1, TOX4, TP53, TP53I3, TPD52, TPD52L1, TPM4, TPO, TPT1, TPX2, TRAFD1, TRAM1, TRAPPC4, TRAPPC6A, TRHR, TRIAP1, TRIB1, TRIB3, TRIO, TRPC4AP, TRPV6, TRRAP, TSC2, TSFM, TSPYL5, TST, TTC1, TTC3, TTC7A, TTK, TTLL5, TTN, TUBA3D, TUBA4A, TUBA8, TUBB2A, TUBB3, TXN, TXNIP, TXNL4A, TXNRD1, TYMS, TYRO3, TYRP1, U2AF1, UAP1L1, UBA52, UBE2C, UBE2D2, UBE2E3, UBE2H, UBE2I, UBE2M, UBE2S, UBXN2B, UGT1A1, UGT2A1, UGT2B15, ULK1, UNC5A, UPK1A, UPK3BL1, UPP1, UQCRB, UROC1, USF2, USP15, USP18, USP4, USP8, VAMP5, VAMP7, VAMP8, VARS1, VARS2, VASP, VAT1, VAV1, VAV3, VCAM1, VEGFA, VEGFC, VEGFD, VGLL4, VHL, VIL1, VIM, VPS25, VPS26C, VTI1A, VWA1, VWCE, WASL, WBP4, WDHD1, WDR43, WDR5, WDR77, WFS1, WNK3, WNT10B, WNT4, WNT5A, WNT9A, WSB1, XAF1, XBP1, XPOT, XYLT1, YBX3, YRDC, YTHDC2, YTHDF2, YWHAB, YWHAE, YWHAZ, YY1AP1, ZBED1, ZDHHC2, ZNF148, ZNF180, ZNF217, ZNF264, ZNF385A, ZNF397, ZNF417, ZNF517, ZNF597, ZRANB3, ZSCAN5A

Column: ADVS-8-2101458-s013.xlsx-S_Table_8_3_GSE21032-Unnamed_47
Caption: Supporting Table 8.3  Click here for additional data file
Genes (1794): AADAT, ABAT, ABCA10, ABCA9, ABCB9, ABCD1, ABCE1, ABCF2, ABCF3, ABCG8, ABLIM1, ABR, ACADM, ACAT1, ACAT2, ACBD4, ACD, ACKR3, ACLY, ACOT7, ACP1, ACSL4, ACSS1, ACSS3, ACTB, ACTN1, ACTR3, ACTR6, ACVR2B, ACYP2, ADAM11, ADAM8, ADAMTS1, ADAMTS4, ADAMTS6, ADCY9, ADGRA3, ADGRG3, ADGRL1, ADH5, ADH6, ADM, ADM5, ADORA2A, ADRA2A, ADSS2, ADTRP, AEBP1, AEN, AFG2B, AFP, AGBL5, AGL, AGO2, AGPAT3, AGTR1, AIM2, AK4, AKAP11, AKAP12, AKAP8, AKR1B10, AKR1C1, AKR1C2, AKR1E2, AKT1, AKT2, AKT3, ALCAM, ALDH1A3, ALDH6A1, ALDOA, ALDOB, ALOX5AP, AMACR, AMD1, ANGEL2, ANK1, ANKFY1, ANO3, ANP32A, ANXA1, ANXA4, ANXA8L1, AOPEP, AP1B1, APAF1, APH1A, API5, APOC3, APOE, APOL1, APP, APPBP2, APPL1, APRT, AQP2, AQP4, AQP5, AQP9, AR, ARCN1, AREG, ARG1, ARHGAP1, ARHGAP19, ARHGAP35, ARHGAP4, ARHGEF10L, ARHGEF11, ARHGEF18, ARHGEF2, ARHGEF3, ARID5B, ARL2, ARL2BP, ARMC6, ARNT, ARPC1A, ARPC3, ARPP21, ARRB1, ARSA, ARSG, ARVCF, ASAP2, ASB9, ASCL1, ASPH, ASS1, ATF1, ATF3, ATF4, ATG14, ATP1A1, ATP2A2, ATP2A3, ATP2B1, ATP5F1A, ATP5F1B, ATP5F1D, ATP5MC2, ATP5PD, ATP7A, ATXN7L3B, AXIN1, AXL, B3GNT3, B3GNT6, B4GALT3, B4GALT6, BAIAP2, BAK1, BAMBI, BANK1, BBC3, BCAR3, BCL10, BCL3, BCL6, BCOR, BDNF, BHLHE41, BICD2, BID, BIRC3, BIRC5, BLK, BLMH, BMPR1B, BORA, BRD3, BRF1, BST2, BTF3, BTNL3, BUB3, C11orf52, C16orf89, C1QA, C1QBP, C1QC, C1QL3, C1orf115, C3AR1, C4BPB, C5, C5AR1, C8B, C9orf43, CA1, CA12, CACNA1D, CADM1, CADM2, CALCOCO1, CALHM2, CALML5, CAMK2B, CAMK2G, CAMK4, CAPG, CAPN2, CAPN5, CASP1, CASP2, CASP6, CASP8, CAT, CAV2, CBFA2T3, CCDC117, CCDC124, CCDC18, CCDC22, CCDC60, CCDC90B, CCL11, CCL16, CCL2, CCL22, CCL5, CCN2, CCN4, CCNA2, CCNB1, CCNB2, CCND1, CCNDBP1, CCNF, CCNG2, CCNY, CCPG1, CCR7, CCR8, CD14, CD24, CD27, CD28, CD3G, CD55, CD63, CD80, CD81, CD83, CD8B, CD9, CDC16, CDC20, CDC25B, CDC27, CDC34, CDC40, CDC42, CDC42EP1, CDC42SE2, CDCA8, CDH1, CDIPT, CDK1, CDK2, CDK2AP1, CDK4, CDKN1A, CDKN2A, CDKN3, CDX2, CEACAM6, CEBPA, CEBPD, CENPA, CENPE, CENPM, CENPN, CENPV, CEP164, CEP70, CER1, CERS6, CES1, CFAP184, CFDP1, CFI, CFLAR, CFP, CHD8, CHD9, CHDH, CHEK1, CHID1, CHRNB4, CHST8, CIAO2B, CIDEC, CIRBP, CKAP4, CKMT1B, CKS1B, CLDN15, CLEC18B, CLEC1B, CLEC4E, CLN3, CLSTN3, CLTC, CLU, CMAS, CMPK1, CNOT1, CNOT10, CNOT6L, CNR1, COA1, COL12A1, COL18A1, COL1A1, COL4A1, COL4A2, COL4A4, COL4A5, COL5A1, COL6A1, COL6A2, COL7A1, COMMD5, COPS5, CORO1A, CORO2A, CORO2B, COX5B, COX6C, COX7A2L, COX7B, CPAP, CPSF3, CPT1A, CPT2, CRAT, CREB1, CREB3L2, CREB3L4, CRIP1, CRYM, CSF1R, CSF2RB, CSNK1G2, CSNK2A1, CSPG4, CSTB, CTBP2, CTIF, CTLA4, CTNNBIP1, CTPS1, CTR9, CTSA, CTSC, CTSD, CTSK, CTSL, CTSS, CUEDC1, CUL1, CUL4A, CUX1, CUX2, CXCL11, CXCL12, CXCL2, CXCL3, CXCL8, CXXC5, CYBA, CYCS, CYP26A1, CYP26C1, CYP2A7, CYP4F3, CYP8B1, CYTIP, DAB2IP, DAD1, DAPK1, DAPK2, DAZAP1, DBI, DBN1, DBNDD1, DCBLD2, DCPS, DCTN2, DCTN3, DDAH1, DDOST, DDR1, DDT, DDX59, DEFA3, DEFB1, DEFB4B, DEGS1, DELE1, DENND11, DENND2C, DENND2D, DERL1, DGKD, DGKG, DGKZ, DHODH, DHPS, DHRS2, DHRS3, DHX37, DHX58, DIO3, DKK1, DLG2, DLG3, DLG5, DLL4, DLX5, DMP1, DMPK, DNA2, DNAJC16, DNAJC3, DNAJC9, DNM2, DOCK2, DOCK5, DOHH, DOK3, DPCD, DPEP1, DPPA4, DPY19L1, DPYSL2, DRD2, DSC1, DSC2, DTL, DUS3L, DUSP1, DUSP10, DUSP14, DUSP4, DUSP5, DUSP9, DUT, DYNC1H1, DYNLT1, E2F1, E2F3, EBI3, EBP, ECHDC3, ECI2, ECM1, EDA, EDNRB, EEA1, EEF1A2, EEF2, EFHD1, EFTUD2, EGR1, EGR2, EGR4, EIF1AX, EIF2AK2, EIF2B3, EIF3A, EIF5B, EIF6, ELANE, ELAVL4, ELF2, ELF4, ELK3, ELMO1, ELOVL2, ELSPBP1, EMB, EMILIN3, EMP1, EN1, ENDOD1, ENPP1, EP300, EPB41L1, EPHA1, EPHA2, EPHB4, EPPIN, EPRS1, EPS15, EQTN, ERBB3, ERCC8, ERGIC3, ERO1A, ESR1, ESRRG, ETS1, ETV5, EVI2A, EXOC2, EXOC3L4, EXOC4, EXT1, EXTL1, EZH1, EZH2, EZR, F2R, F5, FADS3, FAH, FAM107A, FAM114A1, FAM13A, FAM234B, FAM3C, FAM86B1, FANCL, FARSB, FAS, FASLG, FASN, FBH1, FBXL2, FBXO21, FBXO46, FBXW2, FCER1A, FCGR3A, FEM1B, FES, FGD4, FGF1, FGF2, FGFBP1, FGFR1, FGFR2, FGL2, FGR, FHL2, FHL3, FILIP1L, FIP1L1, FKBP1A, FKBP5, FKBPL, FLNA, FLOT1, FN1, FOS, FOXA2, FOXC2, FOXO1, FOXO3, FPR2, FREM1, FRMD4B, FSTL1, FTH1, FTL, FURIN, FXR1, FZD2, FZD8, G6PC3, GAB2, GABARAPL1, GABARAPL2, GABBR1, GABPB1, GABRA1, GABRA2, GADD45A, GADD45B, GAGE12I, GAL, GALK1, GALK2, GALNT1, GALNT13, GALNT2, GALT, GAPDH, GAS7, GATA3, GATM, GBE1, GCAT, GCFC2, GCGR, GCLC, GCLM, GCM1, GDF3, GDF5, GDPD5, GEMIN2, GEMIN5, GFER, GFPT2, GGA2, GGA3, GHRHR, GINS1, GLA, GLI4, GLIS2, GLRA1, GLRX, GLS2, GNAI2, GNAZ, GNB1, GNB2, GNB4, GNG2, GNG3, GNL2, GNRH2, GNS, GOLGA8A, GOLGA8B, GPAT4, GPC5, GPM6A, GPM6B, GPR171, GPR37L1, GPRC5A, GPRC5B, GPT2, GPX3, GPX4, GRB14, GRB2, GREB1, GRHL3, GRHPR, GSDMB, GSK3A, GSK3B, GSN, GSR, GSTM2, GSTM3, GTF2E2, GTF3C4, GUCY1A1, GUCY1B1, GXYLT1, GYS1, H1-1, H1-10, H1-2, H1-4, H1-6, H2AB3, H2AC19, H2AC6, H2AC8, H2AJ, H2BC21, H3-3B, H3C1, H3C10, H3C13, H4C12, H4C15, H4C16, HACD3, HADHA, HAMP, HAUS7, HBP1, HCAR3, HCK, HCLS1, HDAC9, HDGF, HEATR1, HELLS, HERC1, HES5, HGF, HIGD1A, HJURP, HLA-DQA1, HLA-DRB3, HLA-E, HMGA1, HMGA2, HMGB1, HMGCS1, HNF4A, HNRNPA3, HNRNPAB, HNRNPD, HOXB7, HOXC6, HOXC8, HPCA, HPX, HRAS, HS3ST6, HSD17B1, HSFX1, HSPA13, HSPA4, HSPD1, HSPH1, HYAL1, ICA1, ICA1L, ICAM1, ICAM3, ICE2, ID1, ID2, IDH1, IDI1, IER3, IFIH1, IFIT1, IFIT2, IFITM1, IFITM3, IFNA7, IFNAR2, IFNG, IFRD1, IFRD2, IGF2, IGFALS, IGFBP2, IGFBP3, IGFBP7, IGHMBP2, IKBKE, IKZF5, IL10RB, IL11, IL11RA, IL12RB2, IL13RA1, IL15RA, IL16, IL17F, IL17RB, IL17RD, IL18R1, IL1R1, IL2, IL32, IL3RA, IL4R, IL6, IL6ST, IL7, ILF3, IMMT, IMPA1, IMPDH1, INCENP, INHBA, INKA2, INPP4B, INPP5J, INSL4, IPO7, IPO8, IQGAP2, IRF4, IRF6, IRF7, IRF8, IRF9, IRS1, ISG15, ISYNA1, ITGA3, ITGA4, ITGA5, ITGA6, ITGAM, ITGB1BP1, ITGB2, ITGB4, ITGB5, ITGB7, ITGBL1, ITIH2, ITIH4, ITPK1, JADE3, JAK1, JAKMIP3, JAM3, JMJD6, JUN, JUNB, KALRN, KAT2B, KAT5, KAT6A, KBTBD2, KBTBD8, KCNC3, KCNH7, KCNJ15, KCNJ2, KCNJ3, KCNK1, KCNQ2, KCNU1, KDM3A, KDM4B, KIF20A, KIF20B, KIF22, KIF23, KIF2A, KIFC1, KIR2DL5A, KITLG, KLF10, KLF13, KLF5, KLF6, KLHL12, KLHL21, KLRC1, KMT2E, KRAS, KRIT1, KRT34, KRT4, KRT7, KRTAP21-1, KYNU, L3MBTL1, LACTB, LAMB1, LAMB3, LAMC2, LAMP1, LAPTM5, LASP1, LCMT1, LCN2, LCOR, LDHA, LDLR, LFNG, LGALS3, LGALS7, LGALS8, LGR5, LHB, LHCGR, LHFPL6, LHX5, LIG1, LILRB3, LIN28B, LIPC, LLGL2, LMNB2, LMO3, LONP1, LONP2, LOX, LPAR2, LPAR3, LPCAT1, LPGAT1, LPIN1, LPL, LRCH3, LRP8, LRRC27, LRRC3, LRRC47, LRRN1, LSM2, LSM5, LSP1, LTA4H, LUM, LY86, LYST, MACROH2A1, MAD2L1, MADD, MAG, MAGT1, MALT1, MAN1C1, MAOA, MAOB, MAP1B, MAP1LC3B, MAP2, MAP2K1, MAP2K2, MAP2K6, MAP3K1, MAP3K11, MAP3K8, MAPK1, MAPK10, MAPK12, MAPK3, MAPK6, MAPK7, MAPK8, MAPK8IP3, MARCKS, MARK4, MATN2, MAX, MCAM, MCCC2, MCM2, MCM5, MCM6, MCM7, MCM8, MCM9, MDM2, MED17, MED22, MEGF9, MELK, MEOX2, METAP1, METTL15, MGAT1, MGMT, MGRN1, MICALL2, MIEF1, MIF, MITF, MKRN1, MLLT3, MME, MMP1, MMP15, MMP2, MMP3, MMP7, MORF4L2, MPHOSPH6, MPP1, MPP2, MPP4, MRGPRF, MRPL19, MRPL3, MRPL4, MRPS34, MRS2, MS4A1, MS4A7, MSANTD3, MSH3, MSLN, MSN, MSR1, MT-ATP8, MT-CO1, MT1X, MTCL1, MTMR1, MTOR, MTR, MTUS1, MUC3B, MUC4, MVD, MX1, MXD1, MYADM, MYB, MYBL2, MYC, MYCN, MYEF2, MYH9, MYL4, MYL5, MYO1F, MYO7A, MYOC, NAA38, NAAA, NAMPT, NAP1L1, NAPG, NBAS, NBN, NBR1, NCAM1, NCAPD2, NCBP1, NCKAP1, NCOA3, NCOR1, NDC80, NDE1, NDRG1, NDUFA7, NDUFAB1, NDUFAF3, NDUFAF4, NDUFS1, NEDD4, NEK2, NEK3, NEK6, NEK7, NELFA, NET1, NETO2, NFAM1, NFATC3, NFKB1, NFKB2, NFKBIA, NFKBIE, NGFR, NHP2, NID2, NIF3L1, NINL, NIPAL2, NKIRAS2, NLRP1, NLRP3, NME2, NMT2, NMUR2, NNMT, NOCT, NODAL, NOL4, NOTCH1, NOTCH3, NPC2, NPM1, NPY1R, NQO1, NR2E1, NR2F1, NR2F2, NR2F6, NR3C1, NRAS, NREP, NRK, NRP1, NRXN1, NSA2, NT5C2, NTN4, NTSR1, NUCLEOLIN, NUP205, NUP210, NUP214, NUP58, NUP88, NUP98, NXPH2, NXT2, OASL, OAT, ODC1, OGT, OIP5, OLIG2, OPHN1, OR2AG1, OR2T11, OR51S1, ORC5, OSBP, OTC, OTUD5, P2RY4, P4HB, PABPC4, PABPN1, PACSIN3, PADI2, PAG1, PAIP1, PALLD, PAMR1, PANK3, PAPPA, PAPSS2, PARP1, PARP2, PARP4, PAX6, PBK, PBX1, PCBD1, PCDH17, PCDH7, PCGF1, PCGF3, PCK2, PCLAF, PCM1, PCNA, PCSK4, PCYT1A, PDCD10, PDCD2, PDCL, PDE1A, PDE2A, PDE4A, PDE4C, PDHA1, PDIA3, PDIA4, PDK4, PDLIM1, PDLIM5, PDPK1, PDS5A, PDYN, PEG10, PENK, PFDN6, PFKL, PGK1, PGM3, PGS1, PHB2, PHKG1, PHLDA1, PHLDB2, PHLPP1, PI4K2B, PIAS1, PIGF, PIGY, PIK3C2A, PIK3CA, PIK3R1, PIK3R3, PIK3R5, PIP, PIP5K1B, PITHD1, PIWIL1, PJVK, PKIG, PKM, PKP2, PLA2G10, PLAU, PLCB2, PLCB4, PLCD3, PLCD4, PLCG1, PLCG2, PLCXD1, PLEKHG2, PLIN2, PLOD1, PLP2, PLPP1, PNLIP, PNO1, PNPO, PNRC2, POLD1, POLD2, POLDIP2, POLR1D, POLR2C, POLR2E, POLR2K, POLR3G, POTEG, POU3F2, PPARD, PPCS, PPFIA1, PPIAL4A, PPP1CB, PPP1R12B, PPP1R3B, PPP1R7, PPP2CB, PPP2R1A, PPP2R1B, PPP2R5D, PPP3CB, PRAMEF12, PRC1, PRDX1, PRDX3, PRDX5, PRELID2, PRF1, PRIM1, PRKAA2, PRKACA, PRKACG, PRKAG2, PRKAR2B, PRKCA, PRKCB, PRKCD, PRKCQ, PRKDC, PRKG2, PRNP, PROM1, PRPF40A, PRPF6, PRR15L, PRRC1, PRRC2A, PRRG2, PRSS16, PRSS2, PRSS23, PRTN3, PSAP, PSEN2, PSMA1, PSMA4, PSMA6, PSMA7, PSMB10, PSMB2, PSMB3, PSMB6, PSMB9, PSMC1, PSMC3, PSMC3IP, PSMC4, PSMD1, PSMD10, PSMD11, PSMD12, PSMD13, PSMD2, PSMD4, PSMD5, PSMD6, PSMD7, PSMD8, PSMD9, PSME1, PSME2, PSME4, PSMF1, PSMG1, PTDSS1, PTEN, PTF1A, PTGER4, PTGES3, PTGS2, PTK2, PTP4A2, PTPN13, PTPRCAP, PTPRF, PTTG1, PTTG2, PUS3, PVR, QKI, QPRT, QTGAL, QTRT1, RAB11A, RAB11FIP3, RAB1A, RAB25, RAB27A, RAB27B, RAB28, RAB32, RAB3B, RAB6A, RAB8B, RAC1, RAC2, RACGAP1, RAD51AP1, RAD54B, RADX, RAF1, RALY, RANBP2, RAPGEF2, RARA, RASA1, RASGRF2, RASGRP2, RASGRP4, RASIP1, RASL11B, RASSF6, RBBP7, RBM15B, RBM4, RBMX, RBP4, RBPMS, RBX1, RCE1, RCOR2, RDH5, REEP5, REEP6, RELA, RELB, RELN, RETSAT, RFC3, RFC4, RFNG, RFX5, RGS16, RGS4, RHD, RHOA, RIC3, RICTOR, RIGI, RIOK3, RLIM, RNF128, RNF13, RNF138, RNF144A, RNF144B, RNF168, RNF186, RNF6, ROBO1, ROBO4, ROCK1, RPA1, RPE, RPL18, RPL21, RPL22L1, RPL27, RPL29, RPL36, RPL5, RPL7, RPL8, RPL9, RPLP0, RPS16, RPS21, RPS24, RPS26, RPS6KA3, RPS6KA5, RPS6KB1, RPUSD1, RRAGD, RRM1, RRM2, RRP7A, RSAD2, RUNX1, RUNX1T1, RUNX3, RUVBL2, S100A10, S100A12, S100A2, S100A4, S100A7, S100B, S1PR5, SACK1A, SAGE1, SAP30, SAP30BP, SAR1A, SARNP, SAT1, SATB1, SCAF11, SCAPER, SCARB1, SCARB2, SCARF1, SCG3, SCGB2A2, SCNN1G, SCRIB, SDC1, SDC3, SDC4, SDF2, SDHB, SDK1, SEL1L3, SELENBP1, SELL, SELPLG, SEMA3B, SENP6, SERINC1, SERPINB11, SERPINB2, SERPINB5, SERPIND1, SESTD1, SETD3, SETDB1, SEZ6, SEZ6L2, SGCG, SGIP1, SGMS2, SH2D2A, SH3BGRL2, SH3GL2, SHANK2, SHLD2, SIAH1, SIDT1, SIK2, SIL1, SIRPA, SLBP, SLC12A5, SLC12A7, SLC17A5, SLC19A1, SLC1A5, SLC22A1, SLC22A7, SLC24A3, SLC25A4, SLC25A40, SLC25A5, SLC27A2, SLC29A1, SLC2A3, SLC30A10, SLC30A8, SLC36A1, SLC37A4, SLC38A1, SLC39A10, SLC39A6, SLC44A2, SLC48A1, SLC4A2, SLC5A6, SLC66A2, SLC6A14, SLC6A4, SLC7A10, SLC7A11, SLC7A2, SLC7A5, SLCO3A1, SLCO4A1, SLFN12, SLIT2, SLIT3, SLN, SLPI, SMAD2, SMAD3, SMAD4, SMAD6, SMAD7, SMAP1, SMARCA2, SMARCA4, SMARCB1, SMARCD1, SMC1A, SMC2, SMG9, SMN1, SMOC1, SMS, SMYD2, SNCB, SNRNP70, SNRPA, SNRPE, SNTA1, SNW1, SNX14, SNX3, SOBP, SOCS5, SOD1, SOD2, SORBS1, SORBS2, SOX5, SOX9, SPAG5, SPATA33, SPCS1, SPOCK2, SPP1, SPRED2, SPRR1A, SPRR2F, SQSTM1, SRC, SRD5A1, SRGAP2C, SRGAP3, SRGN, SRPX, SRRM1, SRSF7, SSB, SSNA1, ST8SIA1, STAB1, STAG2, STAT2, STAT5A, STAT5B, STIM1, STK24, STK36, STOX2, STUB1, STX3, STXBP1, STXBP6, SUMO1, SUPT5H, SUPT7L, SYCP2, SYDE2, SYK, SYNJ2, SYT11, SYT13, TAB2, TACR3, TAF13, TAF9, TAL2, TARS1, TAX1BP3, TBC1D1, TBC1D10C, TBC1D8, TBCC, TBCD, TBL3, TBX3, TCAF1, TCEA1, TCEAL1, TCF4, TCF7, TCL1A, TCP1, TDRD12, TDRP, TEAD4, TEK, TENT5A, TENT5C, TERF1, TERF2IP, TEX264, TEX30, TFAM, TFAP2E, TFDP1, TFDP2, TFDP3, TFF3, TFRC, TGFB1, TGFB2, TGFBI, TGFBR2, TGIF2, TGIF2LY, THBS1, THEMIS2, THRA, THY1, TIGAR, TIMM10, TIMP2, TJP2, TK2, TLCD4, TLE5, TLR1, TLR3, TLR8, TM4SF4, TMED2, TMED7, TMEM109, TMEM121B, TMEM150B, TMEM167A, TMEM176A, TMEM176B, TMEM179B, TMEM184C, TMEM38B, TMEM63A, TMEM70, TMEM97, TMIE, TMOD1, TMPO, TMPRSS2, TMT1A, TNF, TNFAIP1, TNFAIP6, TNFRSF10D, TNNC2, TNNT1, TNS3, TOB1, TOMM20, TOP1, TOP2A, TP53, TPH2, TPM1, TPX2, TRADD, TRAF5, TRAF6, TRAM1, TRAP1, TRAPPC10, TRB, TRIM22, TRIP6, TRPS1, TSC1, TSPAN2, TSPAN31, TSPAN4, TTC1, TTC31, TTC9, TTR, TUBA4A, TUBB, TUBB2B, TUBGCP4, TUT7, TWSG1, TXN, TXNDC15, TXNRD1, TYMS, UBA6, UBE2D2, UBE2D3, UBE2E3, UBE2H, UBE2J1, UBE2L3, UBE2S, UBE2Z, UBIAD1, UBN2, UBR1, UBR2, UBR5, UBR7, UBTF, UCHL1, UCHL3, UCP2, UGDH, UGGT2, UGT8, ULBP2, ULK2, UMOD, UNC119, UNG, UPK1B, URB2, USP1, USP29, USP4, UTY, VAPA, VASP, VAV1, VAV2, VCAN, VCP, VCPIP1, VCX3A, VEZT, VHL, VIL1, VLDLR, VPREB3, VPS26B, VPS37A, VPS52, VSIG10, VSTM2B, VTN, VWCE, WASHC4, WBP1L, WDFY1, WDHD1, WIPI2, WNT10B, WNT16, WNT5B, WNT6, XBP1, XDH, XPC, XPNPEP1, XPO1, XPO7, XPOT, XPR1, XRCC5, XYLT1, YAP1, YARS1, YBX1, YES1, YIPF5, YRDC, YWHAB, YWHAH, ZBP1, ZBTB8A, ZC3H7B, ZC3H8, ZEB2, ZFP36L2, ZFPL1, ZIC2, ZIM3, ZMIZ1, ZMIZ2, ZMPSTE24, ZNF185, ZNF250, ZNF273, ZNF324B, ZNF37A, ZNF385D, ZNF473, ZNF548, ZNF623, ZNF721, ZNF789, ZNF808, ZPR1
